Paper: PMC9010236
Gene lists read by software from the paper's tables and supplementary files (Rummagene). Names were converted to human gene symbols, whatever the organism studied; row order is not kept.

Column: main.nxml--Name
Caption: of the ADAMTS and ADAMTSL proteins with potential roles in COVID-19 is available in **Table 2**  ADAMTS and ADAMTSL proteins’ expression in the human body and their functions, known and potential, in COVID-19ADAMTS1ADAMTS2ADAMTS3ADAMTS7ADAMTS8ADAMTS10ADAMTS13ADAMTS14ADAMTS19ADAMTSL2
Genes (10): ADAMTS1, ADAMTS3, ADAMTS14, ADAMTS10, ADAMTS19, ADAMTS7, ADAMTS2, ADAMTS13, ADAMTSL2, ADAMTS8

Column: mmc1.docx-0-Name
Caption: Supplementary Table 1Supplementary material
Genes (18): ADAM19, ADAM22, ADAM15, ADAM11, ADAM2, ADAM12, ADAM10, ADAM30, ADAM32, ADAM7, ADAM20, ADAM9, ADAM28, ADAM17, ADAM8, ADAM23, ADAM29, ADAM33

Column: mmc1.docx-1-Name
Caption: Supplementary Table 1Supplementary material
Genes (19): ADAMTS4, ADAMTS9, ADAMTS18, ADAMTS12, ADAMTS5, ADAMTS20, ADAMTS10, ADAMTS2, ADAMTS14, ADAMTS3, ADAMTS15, ADAMTS8, ADAMTS16, ADAMTS6, ADAMTS17, ADAMTS7, ADAMTS1, ADAMTS19, ADAMTS13

Column: mmc1.docx-2-Name
Caption: Supplementary Table 1Supplementary material
Genes (6): THSD4, ADAMTSL4, ADAMTSL2, ADAMTSL5, ADAMTSL3, ADAMTSL1
